Paper: PMC10119430
Gene lists read by software from the paper's tables and supplementary files (Rummagene). Names were converted to human gene symbols, whatever the organism studied; row order is not kept.

Column: 41598_2023_Article_33665.nxml--Gene
Caption: harvested, respectively. Total RNA was extracted by precipitation and drying. The expression of STAT3, AKT**1**  Real-time polymerase chain reaction primersSTAT3AKT1MAPK14HSP90AA1CASP3DNMT1EGFRTNFCASP1DNMT3BPTGS2GAPDH
Genes (8): AKT1, CASP3, DNMT1, EGFR, HSP90AA1, MAPK14, STAT3, TNF
